Source: Rummagene, which extracts columns of genes from supplementary tables. Genes are given as human symbols even where the study used another organism, and not in the table's order.

Genes (5): GBA1 CHCHD2 RAB39B PRKN LRRK2
Column: fneur-15-1404492.nxml-Table_2-Gene

Genes (7): PARK7 RAB39B GBA1 LRRK2 PRKN SNCA CHCHD2
Column: fneur-15-1404492.nxml-Table_4-Gene; fneur-15-1404492.nxml-Table_5-Gene

Paper: PMC11094647
